Paper: PMC12371044
Source: Rummagene, which extracts columns of genes from supplementary tables. Genes are given as human symbols even where the study used another organism, and not in the table's order.

Column: 41467_2025_63154_MOESM4_ESM.xlsx-NodeHH4-Differentially_expressed_genes_per_cluster_of_Hensen_s_node_cell_populations_at_stage_HH4
Genes (437): ZEB2, SETD6, LFNG, AIF1L, KCNK5, ID1, FBLN1, FUT9, HPF1, TRIM71, ATAD2B, PPP4R2, UQCC5, NUP93, MYC, VOPP1, TMEFF2, LMO4, TUBB4B, SPRY2, CKB, RGN, LSAMP, ITGA4, TRIM24, SSB, DNMT3B, RBMS1, TPM1, EOMES, MSH2, NASP, TCF7L2, CLSTN1, PALM2AKAP2, SGK1, LGMN, ORAI1, APOC3, AFDN, LRRN1, PGK2, TIMM50, MYCN, PDLIM1, YEATS4, RAB26, COTL1, SNRNP25, FGF18, FOXA2, TNFSF10, INCENP, GATA5, OLFM1, METAP2, ABHD14B, FNIP2, SLC2A14, TUBB6, SNRPA1, SEC63, PRTG, ENHO, RAPGEF2, EDNRB, SPTSSB, NAV2, DACT1, PEBP1, DAG1, RND3, SMCO4, PCNA, MYH9, SFRP1, WEE1, HES1, GADD45A, CER1, THOC7, ARL4C, RPIA, F2RL1, LPAR2, NFASC, MAGI1, OSBPL8, EFNB2, FKBP14, HSP90B1, NOTCH1, NEURL1, DBI, STMP1, TPST1, GJA1, DUSP14, DENND5B, HSPA2, TSPAN1, CYP51A1, MRAS, ADGRL2, WASHC2C, ELMOD1, NUDT7, LYPLA1, CTNNB1, MPP1, BASP1, HK1, HSPE1, PAK1, HSD17B12, COL9A2, CMTM8, JARID2, SHISA2, SLC16A1, ZYX, ZNF462, CCNG2, HELLS, USP44, MCMBP, KANK1, MAPK4, PLPP1, UMPS, RASGEF1B, ACVR2B, SPOCK3, CXCL12, SGPL1, CHRD, PCSK5, AKAP12, FDPS, DPY30, FOXC2, SLC35E3, APLNR, SPOPL, TJP2, CA9, RALA, ENC1, MESP1, DUSP6, UNC5B, SOX3, CIAO2B, RALGAPA1, TMSB4X, PHLDB2, CFC1, ID2, NSG1, HAS2, NOP58, S100A11, KRT7, RSPO3, GPC4, CARHSP1, NOL9, MIMS2, MYO9A, SLC34A2, MYL9, ACTB, BAMBI, PREX1, ATP2B1, NCOR2, DPYSL3, MT4, KRT24, ACAD9, CCDC88C, CDCA3, SERPINE2, JPT1, KIF1B, PPFIBP1, LEFTY1, NUCLEOLIN, HSPA5, CA2, ELMO2, SST, TSKU, MMD, PPP1R7, GDF3, SALL1, CTSV, CCDC50, KRT18, FKBP4, RANBP1, SNAI2, AGRP, APLP2, CKAP2, LGALSL, TRIB2, DGAT2, CLEC19A, EPHA1, RBM24, LMO1, TIMM10, SMAD1, FBXO34, CD99, EPCAM, SDC3, VCAN, PCBD1, LAMB1, ELMO1, SEMA5B, MCM2, KLHL9, CKAP4, DNAJC2, LZTS1, CDH11, PALD1, SP5, CENPF, SASH1, NPM3, MT-CYB, WWC3, SFRP2, UCHL1, CD24, ACOT7, AGK, MTA1, NTM, TSPAN13, SELENOS, MSGN1, APOA1, RYK, SMS, OTX2, CGNL1, ADSS2, AIG1, PLXNB2, MT-ND2, HMCN1, PDGFA, GNG5, PAICS, MRPL24, XPA, NRXN1, LAMTOR5, DUSP5, RBBP6, NUCKS1, PLIN2, PLS3, ABCA2, NFKBIA, CLDN3, CXXC5, DNMT3A, PITX2, BRD1, FGF8, CXCL14, BCL2L10, MSX1, MVK, CLDN1, NT5DC2, SLC1A4, PLIN4, HMGCR, SRGAP1, LUC7L3, G3BP1, TSPAN18, SMOC1, DLL1, MYL4, DMD, STK26, CADM1, WNK2, GSC, CCND1, ANP32B, IL17RD, CTSZ, ACBD3, SSBP2, HES4, NKAIN4, PARD3B, RBM19, SDC2, GATA6, MIXL1, METRNL, BZW2, ATOH8, FSTL4, CSRNP1, MID1IP1, COA7, PVALB, SPTBN1, HSF2, ANO3, BMP2, EZR, ADD3, RHOB, MYL12A, B3GAT2, VAV3, COL1A2, NDC80, RHOU, LIFR, SINHCAF, SMC2, TBXT, MARCKSL1, GFRA2, LIMA1, SLC25A22, FST, ATP6V1A, HHEX, GNL3, GPI, ATP6V1B2, MSH6, C1orf21, HNRNPDL, FGFR1, YWHAH, NDUFS4, LARP7, SAMHD1, MARK3, MBD3, MT-ND6, PDIA5, LHX1, GLUL, LYAR, FN1, BMI1, ARL4A, PODXL, BSG, LRIG3, RNH1, SOX17, SMARCA5, ABCC1, CORO1C, MT-CO1, POMC, NUCB2, SMC3, TCAIM, LTBP2, PHF21A, RBM3, SAT1, CD81, CNN2, CXCR4, SUMO3, HSPA8, SNX3, B2M, MANF, PHF20, VIM, CNBP, TRABD2B, CRLF1, AP1S3, RBM33, WASL, PICALM, ZNF644, LDHB, ARIH1, POFUT1, PGM1, MT-CO2, HTRA1, DUSP4, FGF19, CDH2, BCAP29, UHRF1, CLINT1, SERTM1, UACA, MAP4K4, MT-ND4, SETD2, IGFBP2, JCAD, KRAS, AXL, ABHD17C, SUMO1, LIN28B, WDR1, VRTN, PMVK, MFGE8, WLS, MT-ND5, LDHA, MAD1L1, RFXAP, CCND2, NIF3L1, EAF2, NETO2, GAP43

Column: 41467_2025_63154_MOESM5_ESM.xlsx-Node_HH6-Differentially_expressed_genes_per_cluster_of_Hensen_s_node_cell_populations_at_stage_HH6
Genes (311): TCF3, APOA1, NBL1, CDV3, DISP1, EGFR, GATA6, METRNL, LHFPL6, NPM3, RSL1D1, PTN, PPFIBP1, NTM, CGN, BTG2, EVX1, FRMD4B, KIF26A, PHLDB2, MIMS2, LEF1, DUT, POSTN, F2RL1, MSX1, ATP1B3, TSKU, APLNR, CTSV, PLPP1, TPM4, FOXC2, RYK, TUBB2B, CD24, LAMB1, CDH20, DCBLD2, KLHL9, SOX21, CDH11, CENPF, FBLN1, HAS2, TUBB6, LFNG, HAPLN1, SEMA3D, TCF15, FRZB, EPHB3, STK10, HES1, AP1S3, CSTA, SNAI2, CTH, APOC3, RGS3, TBC1D8, SLC35E3, NADK, CTNNBIP1, PMVK, WNT5A, ATP1A1, PPID, GJA1, SRGAP1, LIN28A, CAPSL, LRRN1, KRT7, MPZL3, TIMM50, S100A10, DKK3, ARHGAP18, TMEM100, SOX3, CXCR4, VOPP1, LARP7, AKR1D1, GATA5, TRARG1, GCNT1, GAS6, ADGRG6, LBX2, LMO7, KIF1B, NDP, LRIG3, GCHFR, PHACTR1, RGN, ZNF652, TPM1, CMIP, CLEC19A, CXCL12, EDNRB, CLDN3, UMPS, PLPP3, RDH10, SMCO4, NCAM1, TRIM71, TJP2, MEOX1, CCN3, MAP1B, GBX2, HIKESHI, AKAP12, PSMA7, CDX4, NTN1, TNFSF10, CCNG2, KRAS, MYCN, CFC1, CDX2, AMDHD1, SPOPL, FGF18, LAMP5, COTL1, CKB, JPT1, CDH2, PDCD6IP, THPO, COMT, MEIS1, VTN, COBLL1, ST3GAL6, TMEM35B, ENHO, LYAR, SACS, FOXA2, XPA, FDPS, MYL9, CTTNBP2, CRIP1, GXYLT1, CLDN1, NOTO, TBX6, PCSK5, RSPO3, RNH1, CCND1, PLEK2, NKAIN4, FNIP2, VAV3, DMD, TBC1D14, YEATS4, FN1, VCAN, SHH, WNT8A, CSRNP1, DENND5B, DYNLL2, EZR, CHRD, JARID2, TMED10, EMB, HSPA8, AXL, MAD1L1, EPCAM, GPC3, YWHAH, MYL4, BMI1, GDF3, SIKE1, TBXT, NPY, NSG1, MRAS, FLNB, SULF1, ID2, SLC2A14, LDHB, OLFM1, COL4A1, SFRP2, CDK6, PKLR, MID1IP1, KALRN, MAGI1, PDGFA, SET, SPON1, ID1, MSGN1, CADM1, DBI, CMTM8, SETD2, MEIS2, TMEM165, PCMTD1, METTL24, TNNC1, PVALB, WBP1L, ATOH8, NRIP1, HELLS, FGF8, TF, ST3GAL1, PRTG, ALDH1A2, CALM2, HIC1, AIF1L, TMSB4X, RND2, SMAD1, WNK2, TFPI2, KRT18, PTGDS, HES4, MYO3A, PTBP1, DRAXIN, TSC22D1, POMC, NOP58, UCHL1, NEFM, CA2, TSPAN18, APCDD1, ORAI1, BTG1, RWDD1, CDX1, ACTB, MESP1, AGRP, KIF5C, PALM2AKAP2, RAB30, INSIG1, ADAMTS17, ENPP2, ERGIC2, SEMA6A, KRT24, SOX17, TUBB4B, LGMN, MMD, BFSP2, PGM3, EFNB2, SCD, PICALM, DHRS3, SIK1, RBMS1, S100A11, ZEB2, APLP2, HSP90B1, HSPA5, PLXNB2, KANK1, RND3, TRIB2, OLFML3, RASD1, CXCL14, RDX, SIPA1L2, SALL1, PCBD1, CHGA, SKA2, MNX1, JCAD, FST, VAT1, SLC34A2, PDIA5, DLL1, EOMES, ITGA4, ABRACL, NKD1, ATP2B1, RAMP3

Column: 41467_2025_63154_MOESM6_ESM.xlsx-Node_HH3-Differentially_expressed_genes_per_cluster_of_Hensen_s_node_cell_populations_at_stage_HH3
Genes (173): BASP1, JARID2, CITED4, ACBD3, SASH1, CSRP2, PLIN2, FOXA2, TCF7L2, ARL4C, GEMIN5, SOX3, SLC43A2, SOX21, LIFR, MAD1L1, LGMN, ID3, B3GAT2, NAV2, FN1, HES4, HTRA1, LITAF, NUDC, SELENOS, ITGA4, B3GNT2, NUDT7, SLC7A5, LIN28A, HAS2, AGK, GJB1, JCAD, SMOC1, MYCN, KRT7, FGF18, HSPB9, HSP90B1, BAMBI, TMSB4X, CA2, DAG1, EZR, LGALSL, DGCR6, CTNNB1, SMAD1, RNF152, SOX17, HSPA2, LRRN4, MYL4, SP5, KRT24, WEE1, KPNA7, AKAP12, MIMS2, WASHC2C, SERTM1, METTL21A, G0S2, PREX1, LY6E, PLCXD1, COA7, SRSF3, PLXNB2, PARD3B, ASTL, ELMOD1, CRLF1, CMTM8, PHC1, SST, MYO9A, RGN, FGF8, ACOT7, BMI1, ARIH1, LHX1, GATA6, HSPA5, KCNK5, CER1, APLNR, NKAIN4, CTSV, TSPAN13, SFRP1, DNMT3B, NPM3, ID4, SLC35E3, AIG1, LARP7, MPP1, PLPP1, PLAC8L1, HHEX, SUMO1, PEBP1, ACSL1, ENC1, COTL1, TFAP2C, TRIM24, CDH2, RSPO3, GATA5, STK26, SFRP2, PITX2, PLS3, TTPAL, RDH10, MYH9, GSC, NFKBIA, RBM33, MSX1, MFGE8, SLC34A2, CHRD, ING5, CDK6, GINS3, CLDN1, EDNRB, FBXO34, PCBD1, DPY30, ID2, UPRT, ID1, ELMO1, DNMT3A, MAFA, WDR1, CALM2, FABP3, APOC3, WBP1L, RFXAP, RHOU, YEATS4, CXCR4, GATA2, CARHSP1, GJA1, EAF2, AXL, MARK3, RNH1, MIXL1, MARCKSL1, UCHL1, SHISA2, DUSP5, RASGEF1B, APOA1, EOMES, NRIP1, CKB, PALM2AKAP2, GJB6, GDF3, PRTG, ZAR1L
